Paper: PMC11641712
Gene lists read by software from the paper's tables and supplementary files (Rummagene). Names were converted to human gene symbols, whatever the organism studied; row order is not kept.

Column: ijms-25-13023.nxml-Table_2-Splicing_Factor
Genes (6): PTBP1 QKI RBFOX1 RBFOX2 RBM20 RBM24
